Paper: PMC9153011 (part 3 of 3)
Gene lists read by software from the paper's tables and supplementary files (Rummagene). Names were converted to human gene symbols, whatever the organism studied; row order is not kept.

Column: advancesADV2021005360-suppl3.xlsx-Sheet1-From_Venn_diagrams_shown_in_Figure_2_-_intersections_between_FANC_DKC1_and_SBDS_only
Caption: Click here for additional data file
Genes (25): ANXA1, ATP5MG, COX7C, HP, HSP90AA1, MYL6, RBX1, RETN, RPL11, RPL21, RPL23, RPL26, RPL31, RPL41, RPL7, RPL9, RPS3A, S100A8, SELENOK, SERF2, TMA7, TOMM7, TPT1, TXN, UQCR11

Column: advancesADV2021005360-suppl3.xlsx-Sheet1-Unnamed_2
Caption: Click here for additional data file
Genes (498): ABCC3, ABCC4, ABCG2, ABLIM3, ACKR1, ACP1, ACP5, ACSL6, ADD1, ADD2, AGBL5, AGO2, AIDA, AK1, AKAP19, AKR1C2, AKT1S1, ALAD, ALAS2, ALDH5A1, AMFR, ANK1, ANKH, ANKRD9, ANP32B, AOC1, AP2A1, AP2B1, AP2M1, AP2S1, APOBEC2, AQP1, ARF1, ARHGEF12, ARHGEF37, ARL4A, ASCC2, ATG9A, ATOSB, ATP1B2, ATP5F1B, ATP6V0C, ATP6V1D, B4GALNT3, B4GALT3, BAG6, BBOF1, BCAM, BCL2L13, BMP2K, BPI, BRD4, BRK1, BTF3, C1orf116, C9orf40, CA2, CAMP, CAPN5, CARM1, CCDC124, CCDC91, CCNDBP1, CCNI, CCS, CD151, CDC16, CDIPT, CDKL1, CDKN2D, CEACAM6, CEACAM8, CELF3, CETN2, CHID1, CHIT1, CHMP4B, CHST2, CIZ1, CLEC12A, CLIC2, CLK3, CLTB, CLU, CMAS, CMBL, CNIH3, CNPPD1, COPS3, COX6B1, CR1L, CRAT, CREB3L1, CRISP3, CSDE1, CTSB, CTSE, CUL4A, CYB5A, CYB5R1, CYB5R3, DAP, DCAF10, DCAF6, DDB1, DNAJA4, DNAJB2, DNAJC6, DNM1, DOHH, DPCD, DYNLL1, DYRK3, E2F1, E2F2, E2F4, ECSIT, EGFL7, EIF1, EIF1B, EIF2AK1, EIF3J, ELOF1, EMC3, EMID1, ENDOD1, ENTPD5, EPB41, ERFE, ERMAP, ESAM, ESPN, FAH, FAHD1, FAM117A, FAM20A, FAM20B, FAM89B, FAXDC2, FCER1G, FHL2, FKBP1B, FKBP8, FLACC1, FLCN, FN3K, FOXO3, FOXO4, FRMD3, FRMD4A, FTH1, FTL, FURIN, FZD5, FZR1, GABARAP, GABARAPL2, GADD45A, GAS2L1, GATA1, GBGT1, GCAT, GCLC, GDE1, GET3, GFI1B, GFOD2, GHITM, GID4, GID8, GLUL, GNA12, GNAS, GP1BB, GPS2, GPX1, GPX4, GRB10, GSK3A, GSPT1, GUCD1, GUK1, GYPA, GYPB, GYPC, H1-0, H2AC25, HAGH, HBA1, HBA2, HBD, HBG1, HBG2, HBM, HDGF, HEBP1, HEPACAM2, HK1, HMBS, HPS1, HSPB1, HTRA3, IFRD2, IFT52, IGF2, IGF2BP2, IL40, INPP5K, ISCU, ITGA2B, ITGB3, ITGB4, ITLN1, ITSN1, JAZF1, JTB, KANK2, KCNH2, KIFC3, KLHDC8A, KRT1, LANCL3, LHFPL2, LHPP, LRRC2, LRRC75A, LTF, LYL1, LZTFL1, MAF1, MAOA, MAP1LC3B, MAP2K2, MAP2K3, MAP2K7, MAP3K20, MAP4K5, MARF1, MARK3, MBNL3, MCOLN1, MED25, MFN2, MFSD2B, MICAL2, MICALL2, MIMS2, MMP24OS, MMP8, MOSPD1, MPC2, MPP1, MRC2, MTURN, MXD4, MYL4, MYL9, NAPA, NBPF3, NCOA4, NDUFAF3, NEDD4L, NFE2, NFIA, NINJ2, NME4, NPL, NPRL3, NSUN3, NTSR1, NUCB1, NUDT1, NUDT4, NUDT4B, OAZ2, ODAD4, ODC1, OPTN, OR2T8, OR2W3, ORMDL3, OST4, PA2G4, PAGE2B, PAQR9, PBX1, PCGF5, PCSK6, PCTP, PDE2A, PF4V1, PGF, PHOSPHO1, PIGC, PIGQ, PIM1, PINK1, PIP4K2A, PIP5K1B, PITHD1, PLVAP, PNP, PNPLA2, POC1B, POLL, POLR1D, POLR2J, POMGNT2, PPBP, PPDPF, PPME1, PPOX, PPP2R5B, PPP6R1, PRDX5, PRKAR2B, PROS1, PRR5, PSMD9, PSME4, PSMF1, PTMS, PTPA, PTPRF, PTTG1, R3HDM4, RAB11B, RAB13, RAB2B, RAB6A, RAB6B, RAD23A, RALBP1, RAMP3, RANBP10, RCOR3, RETREG2, REXO2, RGCC, RGS6, RHAG, RHCE, RHD, RILP, RIOK3, RIPOR3, RMND5A, RNF123, RNF14, RNF187, ROGDI, RPIA, RRAGB, RSU1, RUNDC3A, RXRA, SACK1A, SAMD14, SEC14L4, SELP, SERINC2, SFRP2, SFRP5, SGIP1, SH3BGRL, SH3BGRL3, SH3GL1, SHARPIN, SHISA4, SHISA7, SHLD1, SKP1, SLC14A1, SLC1A5, SLC22A23, SLC22A4, SLC2A1, SLC38A5, SLC43A1, SLC48A1, SLC4A1, SLC66A2, SLC6A19, SLC6A8, SLC6A9, SLC7A5, SLFN14, SMIM1, SMIM24, SMIM5, SMOX, SNX15, SOX6, SPARC, SPECC1, SPTA1, SPTB, SRRD, SRSF8, SRXN1, SSBP3, ST13, ST3GAL1, STAU1, STK11, STOM, STOML2, STRADB, SVBP, SWT1, TAL1, TANGO2, TBC1D22B, TBC1D25, TBC1D3C, TBCEL, TCF3, TCP11L2, TENT5C, TERF2IP, TFR2, TGFB1I1, TGM2, THEM5, THOC7, TIMP1, TLCD4-RWDD3, TMC5, TMEM14B, TMEM14C, TMEM183A, TMEM63B, TMEM92, TMEM98, TMEM9B, TMPRSS9, TNS1, TNXB, TOP1, TPM1, TRAK2, TRAPPC5, TREML1, TRIM10, TRIM58, TRIP12, TROAP, TSPAN5, TSPAN7, TSPO2, TUBB2A, TUBB4B, TUBG1, TXNRD2, UBA52, UBAC1, UBALD1, UBALD2, UBAP1, UBE2B, UBE2F, UBE2H, UBE2O, UBE2V1, UBL7, UBXN6, UCP2, UROD, USP12, USP32, VCF2, VSTM2L, VTI1B, VWCE, WASF2, WBP2, WDR13, WDR26, WDR45, WDTC1, WIPI2, WNK1, XG, XPO7, YBX1, YBX3, YIPF2, YIPF6, YPEL3, YPEL4, YY1AP1, ZBTB44, ZDHHC2, ZDHHC3, ZER1, ZNF23, ZNF653, ZRANB1

Column: advancesADV2021005360-suppl3.xlsx-Sheet1-Unnamed_3
Caption: Click here for additional data file
Genes (76): ADAM28, AFF3, ASPRV1, BANK1, BATF2, BCL11A, BCL7A, BLNK, CCR6, CD19, CD22, CD38, CD40, CD72, CD79A, CD79B, CLEC17A, CNTNAP2, COBLL1, COL4A3, CR2, CXCR5, DHRS9, ETV7, FAAH, FANCA, FCER2, FCMR, FCRL1, FCRL2, FCRLA, GNG7, HERC5, HIP1R, HLA-C, HLA-DOA, HLA-DOB, HVCN1, IFI44L, IFI6, IFIT1, IFIT3, IGLL5, IQCN, JCHAIN, KCNG1, LAMA5, LARGE2, LCN10, LGALS9C, MS4A1, MX1, MZB1, OAS3, OASL, OSBPL10, P2RX5, PCDH9, PLPP5, PNOC, POU2AF1, RALGPS2, RUBCNL, SIGLEC1, SSPN, STAP1, SYNPO, TBC1D3L, TCL1A, TNFRSF13B, TRAF4, TREML4, TSPAN13, VPREB3, ZCCHC2, ZNF860

Column: advancesADV2021005360-suppl3.xlsx-Sheet1-Unnamed_4
Caption: Click here for additional data file
Genes (142): ACAT1, ASPM, ATP5PB, ATP5PF, BIRC5, CCDC167, CCNB1, CCNB2, CCNE2, CCT2, CD3D, CD52, CD70, CDC20, CDCA5, CDCA7, CDKN3, CENPF, CEP55, CKS1B, CKS2, COMMD3, COMMD6, COPS4, COQ5, COX6A1, COX7B, DLGAP5, EAF2, EEF1B2, EEF1E1, ERH, FABP5, GADD45GIP1, GIMAP7, GINS2, GLDC, GPR171, GZMA, HAUS1, HIKESHI, HINT1, HMMR, HSPE1, IAH1, IFI27L2, IFNG, IGLL5, JCHAIN, KIF11, KIF4A, KLRK1, LSM1, LSM3, LSM7, MDH1, MKI67, MRPL1, MRPL13, MRPL14, MRPL22, MRPL27, MRPL3, MRPL36, MRPL40, MRPL47, MRPS22, MYBL2, MZB1, NAA38, NCAPG, NDUFA1, NDUFA6, NDUFAF8, NDUFB2, NDUFS3, NDUFS5, NFXL1, NME1, NPDC1, NPTX1, NSMCE2, NUSAP1, OSTC, PARK7, PCLAF, PFDN4, PLAAT2, POLE4, POLR2K, PPIA, PSMA2, PSMC2, RAN, RIOK2, ROMO1, RPL17-C18orf32, RPL24, RPL26L1, RPL27, RPL27A, RPL35, RPL35A, RPL6, RPS10, RPS18, RPS21, RPS24, RPS27A, RPS27L, RPS29, RPS9, RRM2, SARNP, SEC11C, SERPINB10, SF3B6, SH2D1A, SMIM30, SNRPD2, SNRPE, SNRPF, SNRPG, SS18L2, STX8, TACSTD2, TMCO1, TMEM126A, TMEM256, TNFRSF17, TOMM5, TOMM6, TOP2A, TPX2, TXNDC17, TXNDC5, TXNDC9, TYMS, UQCRQ, VENTX, ZCCHC17, ZWINT

Column: advancesADV2021005360-suppl3.xlsx-Sheet1-Unnamed_5
Caption: Click here for additional data file
Genes (126): ABCA1, ABO, ACRBP, ACTN1, ADAM12, ALPK1, ANKRD33B, AOC1, ARHGAP25, ARHGAP26, ARL17A, ARL17B, ASAP1, ATOH8, BEND2, BEX3, BMP6, C4BPA, CAVIN2, CLDN5, CLEC18A, CLEC1B, CLU, CMTM5, CREBBP, CSF2RB, CTDSPL, CTTN, CXCR1, DIP2B, DOCK8, EHD3, EIF2S3B, ELOVL7, ESAM, F13A1, FCGR2A, FFAR2, FHL1, FRY, FSTL1, GAB2, GATA2, GFI1B, GNAZ, GNG11, GP1BA, GP1BB, GP6, GP9, HDC, HIVEP2, HKDC1, IL1RN, IRAG1, JUP, KAT6A, KCNJ15, KDM6B, KRT23, LILRB3, LRG1, LTBP1, LY6G6F, LYN, MAML2, MAP1A, MED13L, MMD, MS4A2, MT-ND1, MT-ND2, MT-ND6, MX2, MXD1, MYLK, N4BP1, NCOA1, NEO1, NFIL3, NIBAN1, NRGN, NUMB, ORAI2, PCSK6, PDE5A, PF4, PFKFB3, PGRMC1, PHLPP1, PLB1, PRKAR2B, PTAFR, PTCRA, PTGS1, RAB11FIP1, RFPL4A, RIPOR2, RNF24, SELP, SEMA4D, SH3BGRL2, SH3TC2, SHISA4, SIK1, SLC22A4, SLC7A8, SMAP2, SSH2, SUSD6, SVIL, TECPR2, THNSL2, TLE3, TMCC1, TMEM154, TMEM40, TNRC6B, TREML1, TSPAN9, TUBA8, TUBB1, VIL1, XPO6, ZFP36L1, ZNF185

Column: advancesADV2021005360-suppl3.xlsx-Sheet1-Unnamed_6
Caption: Click here for additional data file
Genes (134): ABCA1, ABHD13, AKR1C3, ALPL, ARRDC4, ASGR2, ASNSD1, ASPH, ATP6V1G1, B2M, BMX, C4A, CACNA1E, CAPZA1, CAPZA2, CBX3, CCZ1B, CD177, CD55, CEBPZ, CHMP5, CLEC4A, CLEC4D, CNEP1R1, CNIH4, CRADD, CUTC, DACH1, DCP2, DNAJC25-GNG10, DPM1, DSC2, ECHDC1, EID1, ENTPD1, EXOC6, FAU, FCAR, FCGR1A, FKBP5, FUT7, GALNT14, GCA, GLRX, GNG10, GPR160, GPR27, GSKIP, GYG1, HEBP2, HMGB1, IFNGR1, IFRD1, IL18R1, IPMK, JAK2, KAZN, KIF5B, KLHL2, KRCC1, KREMEN1, LAMTOR3, LIN7A, LMNB1, LPAR6, LYSMD3, LYZ, MAP2K6, MAPK14, MKKS, MMEL1, MOSPD2, MS4A4A, MS4A6A, MTHFS, NAMPT, NMD3, OAT, OSBPL1A, OSM, OTULINL, PCMT1, PFKFB3, PLAC8, PLSCR1, PNPLA8, PNRC2, PPP1CB, PPP4R2, PROK2, PRUNE2, PSMA4, PSMC6, PTEN, RAB18, RAP1B, RGL4, RGS18, RHOT1, S100A12, S100A6, SAMSN1, SCOC, SH3PXD2B, SLC22A16, SLC25A24, SLC30A1, SLC51A, SLC71A2, SNX4, SRP9, SYN2, TAF9, TFEC, TGFA, TMEM167A, TMEM272, TMX1, TNFSF12-TNFSF13, TNFSF13B, TSPO, UBE2E1, UGCG, UPP1, VAPA, VBP1, VNN1, XRCC4, ZC3H15, ZCCHC10, ZDHHC17, ZDHHC19, ZDHHC20, ZNF438

Column: advancesADV2021005360-suppl3.xlsx-Sheet1-Unnamed_7
Caption: Click here for additional data file
Genes (72): ALDH1A1, ALOX15, AOC2, AOC3, APOL1, ASF1B, ATG2A, ATP1A3, C5AR2, CARNS1, CCDC9B, CCR3, CD180, CHI3L1, CLC, CLSTN1, CXCR3, CYP4F12, DDX24, DPEP2, DPEP3, DSP, ENTPD2, ERAP2, ESYT1, FOXP3, GOLGA2, HNRNPUL2, HSH2D, IKZF3, IL2RB, IL5RA, KIF19, LAG3, LGALSL, LPIN2, LY6G5B, MAP1LC3A, MT-ND5, OLIG1, OLIG2, PACS1, PBXIP1, PDPR, PLEKHG3, PNPLA7, POU2F1, PRDM1, PRPF8, PRRC2C, PRSS33, PTGDR2, RBM6, RCN3, RTN1, RTP5, RYR1, SEC16A, SIGLEC8, SLC29A1, SMARCC2, SMPD3, SP140, SPEN, SPTAN1, THBS1, TMEM63C, TP53INP2, TRAPPC9, U2AF1, VPS53, ZNFX1

Column: advancesADV2021005360-suppl3.xlsx-Sheet1-Unnamed_12
Caption: Click here for additional data file
Genes (187): ABCC3, ABCC4, ABLIM3, ADD1, ADD2, AGO2, AKR1C2, AKT1S1, ALAD, AMFR, AOC1, AP2A1, AP2B1, AP2M1, ARF1, ARHGEF37, ATG9A, ATP5F1B, B4GALNT3, BAG6, BCL2L13, BMP2K, BPI, BRD4, CAPN5, CCDC91, CCNI, CCS, CD151, CDC16, CDIPT, CDKL1, CDKN2D, CEACAM6, CEACAM8, CHID1, CHIT1, CHMP4B, CHST2, CIZ1, CLEC12A, CLK3, CLTB, CLU, CRAT, CREB3L1, CRISP3, CSDE1, CTSB, CYB5R1, CYB5R3, DAP, DCAF6, DDB1, DNAJB2, DNM1, DOHH, E2F1, E2F4, EIF1B, ENDOD1, ENTPD5, ERMAP, ESAM, FAM20A, FAM89B, FCER1G, FRMD3, FTH1, FURIN, FZR1, GABARAP, GAS2L1, GBGT1, GCAT, GID8, GLUL, GPS2, GRB10, GSK3A, GUCD1, H1-0, HBG1, HEBP1, HTRA3, INPP5K, ITGA2B, ITGB3, ITGB4, ITSN1, KIFC3, KLHDC8A, LHFPL2, LHPP, LRRC75A, LTF, MAP1LC3B, MAP2K2, MAP2K7, MAP3K20, MARF1, MARK3, MED25, MFN2, MICAL2, MMP8, NAPA, NBPF3, NFE2, NPL, NTSR1, NUCB1, OAZ2, ODC1, PCSK6, PIGC, PIGQ, POMGNT2, PPDPF, PPP6R1, PRKAR2B, PROS1, PTPA, RAB11B, RAB13, RAB6A, RALBP1, RAMP3, RCOR3, RETREG2, RMND5A, RSU1, RXRA, SELP, SERINC2, SFRP5, SH3BGRL, SH3BGRL3, SH3GL1, SHISA4, SLC22A4, SLC38A5, SLC48A1, SLC66A2, SLFN14, SMIM1, SNX15, SPARC, SPECC1, SRXN1, SSBP3, ST3GAL1, STAU1, STOM, SWT1, TBC1D25, TBC1D3C, TCF3, TGFB1I1, TIMP1, TLCD4-RWDD3, TMEM92, TMEM98, TMEM9B, TNS1, TOP1, TREML1, TRIP12, TXNRD2, UBALD1, UBALD2, UBAP1, UCP2, USP32, VWCE, WASF2, WBP2, WDR13, WDTC1, WIPI2, WNK1, XG, YPEL3, YY1AP1, ZBTB44, ZER1, ZRANB1

Column: advancesADV2021005360-suppl3.xlsx-Sheet1-Unnamed_13
Caption: Click here for additional data file
Genes (73): ADAM28, AFF3, ASPRV1, BANK1, BATF2, BCL11A, BCL7A, BLNK, CCR6, CD19, CD22, CD38, CD40, CD72, CD79A, CD79B, CLEC17A, COBLL1, COL4A3, CR2, CXCR5, DHRS9, ETV7, FAAH, FANCA, FCMR, FCRL1, FCRL2, FCRLA, GNG7, HERC5, HIP1R, HLA-C, HLA-DOA, HVCN1, IFI44L, IFI6, IFIT1, IFIT3, IGLL5, IQCN, JCHAIN, KCNG1, LAMA5, LARGE2, LCN10, LGALS9C, MS4A1, MX1, MZB1, OAS3, OASL, OSBPL10, P2RX5, PCDH9, PLPP5, PNOC, POU2AF1, RALGPS2, RUBCNL, SIGLEC1, SSPN, STAP1, SYNPO, TBC1D3L, TCL1A, TNFRSF13B, TRAF4, TREML4, TSPAN13, VPREB3, ZCCHC2, ZNF860

Column: advancesADV2021005360-suppl3.xlsx-Sheet1-Unnamed_14
Caption: Click here for additional data file
Genes (62): ACAT1, ASPM, BIRC5, CCNB1, CCNB2, CCNE2, CD70, CDC20, CDCA5, CDCA7, CDKN3, CENPF, CEP55, CKS1B, CKS2, COMMD3, COQ5, DLGAP5, EAF2, FABP5, GINS2, GLDC, GZMA, HIKESHI, HMMR, IFNG, IGLL5, KIF11, KIF4A, KLRK1, MKI67, MRPL1, MRPL3, MYBL2, MZB1, NCAPG, NDUFS3, NFXL1, NPDC1, NPTX1, NUSAP1, OSTC, PCLAF, PLAAT2, RAN, RPL17-C18orf32, RPS27L, RRM2, SH2D1A, SNRPF, SS18L2, TACSTD2, TMCO1, TNFRSF17, TOP2A, TPX2, TXNDC5, TXNDC9, TYMS, VENTX, ZCCHC17, ZWINT

Column: advancesADV2021005360-suppl3.xlsx-Sheet1-Unnamed_15
Caption: Click here for additional data file
Genes (105): ABCA1, ABO, ACRBP, ACTN1, ADAM12, ALPK1, ANKRD33B, AOC1, ARL17B, ASAP1, ATOH8, BEND2, BEX3, BMP6, C4BPA, CAVIN2, CLDN5, CLEC18A, CLEC1B, CLU, CMTM5, CTDSPL, CTTN, CXCR1, DIP2B, EHD3, EIF2S3B, ELOVL7, ESAM, F13A1, FCGR2A, FFAR2, FHL1, FSTL1, GAB2, GATA2, GFI1B, GNAZ, GNG11, GP1BA, GP1BB, GP6, GP9, HDC, HKDC1, IL1RN, IRAG1, KCNJ15, KRT23, LILRB3, LRG1, LTBP1, LY6G6F, LYN, MAML2, MAP1A, MMD, MS4A2, MT-ND1, MT-ND2, MT-ND6, MX2, MXD1, MYLK, N4BP1, NCOA1, NEO1, NFIL3, NRGN, NUMB, ORAI2, PCSK6, PDE5A, PF4, PFKFB3, PGRMC1, PLB1, PRKAR2B, PTAFR, PTCRA, PTGS1, RAB11FIP1, RFPL4A, RIPOR2, RNF24, SELP, SH3BGRL2, SH3TC2, SHISA4, SLC22A4, SLC7A8, TECPR2, THNSL2, TLE3, TMEM154, TMEM40, TNRC6B, TREML1, TSPAN9, TUBA8, TUBB1, VIL1, XPO6, ZFP36L1, ZNF185

Column: advancesADV2021005360-suppl3.xlsx-Sheet1-Unnamed_16
Caption: Click here for additional data file
Genes (112): ABCA1, ABHD13, AKR1C3, ALPL, ARRDC4, ASGR2, ASPH, ATP6V1G1, B2M, BMX, CACNA1E, CAPZA1, CAPZA2, CBX3, CCZ1B, CD55, CHMP5, CLEC4A, CLEC4D, CNEP1R1, CNIH4, CRADD, DACH1, DCP2, DNAJC25-GNG10, DSC2, ECHDC1, ENTPD1, EXOC6, FCAR, FCGR1A, FKBP5, FUT7, GALNT14, GCA, GLRX, GNG10, GPR160, GPR27, GYG1, HEBP2, HMGB1, IFNGR1, IFRD1, IL18R1, IPMK, JAK2, KAZN, KIF5B, KLHL2, KREMEN1, LIN7A, LMNB1, LPAR6, LYSMD3, LYZ, MAP2K6, MAPK14, MKKS, MMEL1, MOSPD2, MS4A4A, MS4A6A, MTHFS, NAMPT, NMD3, OSBPL1A, OSM, OTULINL, PFKFB3, PLAC8, PLSCR1, PNPLA8, PNRC2, PPP1CB, PPP4R2, PROK2, PRUNE2, PSMA4, PTEN, RAB18, RAP1B, RGL4, RGS18, RHOT1, S100A6, SH3PXD2B, SLC25A24, SLC30A1, SLC51A, SLC71A2, SRP9, SYN2, TAF9, TFEC, TGFA, TMEM167A, TMEM272, TMX1, TNFSF12-TNFSF13, TNFSF13B, TSPO, UBE2E1, UGCG, UPP1, VAPA, XRCC4, ZCCHC10, ZDHHC17, ZDHHC19, ZDHHC20, ZNF438

Column: advancesADV2021005360-suppl3.xlsx-Sheet1-Unnamed_17
Caption: Click here for additional data file
Genes (57): ALDH1A1, APOL1, ASF1B, ATP1A3, C5AR2, CARNS1, CCDC9B, CCR3, CD180, CLC, CLSTN1, CXCR3, CYP4F12, DDX24, DPEP2, DPEP3, ENTPD2, ESYT1, FOXP3, GOLGA2, HSH2D, IKZF3, IL5RA, KIF19, LAG3, LGALSL, LPIN2, LY6G5B, MAP1LC3A, OLIG1, OLIG2, PACS1, PBXIP1, PDPR, PNPLA7, POU2F1, PRDM1, PRPF8, PRRC2C, PRSS33, PTGDR2, RBM6, RCN3, RTP5, RYR1, SEC16A, SIGLEC8, SLC29A1, SMARCC2, SMPD3, SP140, SPTAN1, THBS1, TMEM63C, U2AF1, VPS53, ZNFX1

Column: advancesADV2021005360-suppl3.xlsx-Sheet1-Unnamed_18
Caption: Click here for additional data file
Genes (140): ABCB6, ADH5, AK6, ALKBH7, ANAPC15, ARL6IP1, BATF, BOLA2, BOLA3, CA8, CAPN12, CCDC157, CCDC18, CCDC66, CCL3L1, CCNG1, CD48, CDC42BPA, CDK8, CENPK, CENPS-CORT, CFAP36, CFDP1, CKLF, CLDND1, COX14, COX20, CRB1, CRBN, CST7, CTXN1, DCAF13, DCTN6, DEPP1, DHX29, DSEL, EBAG9, EIF2A, EIF3E, ETFA, FAM204A, FANK1, GAD1, GLRX3, GMFG, GYPE, HACD1, HAX1, HBE1, HBS1L, HCFC1R1, HES6, HPGD, IDI1, IFT20, IFT57, IGBP1, LARP7, MACO1, MCTS1, METRN, METTL5, MRPL51, MRPS15, MRPS18C, MRPS33, MSI2, NACA, NAP1L4, NDUFA5, NDUFB8, NDUFC1, NDUFV2, NEK1, NGRN, NIFK, NOP58, NPIPB2, NRARP, NSA2, OAZ3, OLA1, OPA1, OPLAH, OR2T33, OSBPL6, PAGE2, PEX2, PGM2L1, PLGRKT, POP7, PPIG, PRDX1, PRPF18, PSMA3, PSMB6, PYURF, RAB3IP, RBM34, RIDA, RLIG1, RPA3, RPF1, RPL5, RPS23, RPSA2, RTRAF, SELENOH, SERPINI1, SLC16A1, SLC1A2, SLC2A4, SLF1, SMIM10L1, STK16, STK17A, SUCLA2, SVIP, TBC1D3G, TBCA, TCEA1, TIMM17B, TM7SF2, TMEM245, TMEM258, TMEM267, TMSB10, TNNT1, TPGS1, TRAT1, TRIM15, TSNAXIP1, UBXN10, UCHL3, UQCRC2, UQCRHL, VAT1L, ZFAND4, ZNF346, ZNHIT1

Column: advancesADV2021005360-suppl3.xlsx-Sheet1-Unnamed_19
Caption: Click here for additional data file
Genes (134): ACTN4, AKT1, ANTXR2, ARHGAP17, ARHGAP21, ARSB, BICD2, BICDL2, C3orf62, CCDC88B, CD101, CD4, CDK19, CDK5RAP3, CDKL5, CELF2, CLCN4, CLIC3, CNOT3, CTBP2, DAAM2, DAPK1, DDX11, DENND4B, DGLUCY, DHX8, DOCK2, DOCK5, DTX4, ELAPOR1, ERBB2, EXTL3, FADS2, FAM53B, FBRS, FCGR3A, FLNA, GABBR1, GGA3, GLG1, GPR162, GSE1, GSK3B, HAL, HCFC1, HIRA, HK2, HSPA5, IGF2R, IL13RA1, INTS3, ISL2, ITGA5, ITPR1, JAK1, JARID2, KCNC3, KLHL21, LARGE1, LPAR2, MANBA, MAST3, MEF2C, MEF2D, MID1IP1, MLC1, MPZL1, MSN, MTCL2, MYH9, MYO1E, MYO9B, NACC2, NCOR2, NEDD9, NFIC, NHERF1, NHS, NHSL2, NLGN3, NLRP1, NOTCH1, NSD1, NUP93, PARP4, PELI1, PGGHG, PIK3R5, PLD4, PLXDC2, PLXNA2, PLXND1, POLR2A, PRRG4, PTGDS, RAF1, RAPGEF1, RASSF5, RBMS2, RCOR1, SAP25, SDK2, SETD1B, SIPA1L1, SLC6A6, SNX27, SPATA2, SPON2, SRRM2, SULF2, TAF15, TAGLN, TGFBR2, TGOLN2, TIAM1, TJP2, TLN1, TMCC3, TMEM131, TMTC1, TNFRSF21, TNRC18, TPST1, UBN1, UPF1, USP19, VAV2, WDFY4, WLS, WWC3, ZC3H4, ZNF618, ZNF652, ZSWIM8

Column: advancesADV2021005360-suppl3.xlsx-Sheet1-Unnamed_20
Caption: Click here for additional data file
Genes (79): ACRBP, AQP10, ARMH1, ATP5F1D, BBLN, BEX3, CAMTA1, CARHSP1, CFAP161, CHST8, CLDN5, CMTM5, COPS9, COX7A2L, CTTN, EIF3K, ENKUR, FAM174C, FAM187A, GNG11, GP9, H1-2, H2AC8, H2BC11, H3C10, H4C8, KLRB1, KRT8, LIN28A, MFAP3L, MMD, MRPL11, MRPL23, MRPL53, MRPS21, MT-CO2, MT-ND3, MYEOV, MYLK, NDUFB11, NME3, NRGN, OCIAD2, PARVB, PCYT1B, PF4, PNMA3, PRR7, PTCRA, PTPRN, PVALB, RFNG, RNF175, RPL18A, RPL28, RPL29, RPL36, RPL38, RPLP2, RPS28, RPS5, RPS6, SH3BGRL2, SPAG7, SPSB3, SSR4, TCEAL8, TMEM40, TMSB4Y, TNFRSF18, TNFRSF4, TRAPPC2B, TSPAN33, TSR3, TUBA8, TUBB2B, UXT, YIF1B, ZDHHC11B

Column: advancesADV2021005360-suppl3.xlsx-Sheet1-Unnamed_21
Caption: Click here for additional data file
Genes (60): ADARB2, ADGRE2, ADGRG1, ADGRG5, BACH1, BCL2L11, BICRAL, C3AR1, CBL, CD300E, CDKN1C, CEMIP2, CLEC4F, CX3CR1, DNAJC13, EIF2AK2, FAM168A, FCHSD2, FOXK1, FYCO1, GCC1, GNLY, GPR107, HEATR5B, HERC3, HIVEP1, HLA-DQA2, IQCE, IQGAP1, IRF2BPL, KANSL1, KDM2A, KDM5C, KDM6A, LIAT1, LRRK1, MAML1, MIDEAS, MTMR4, NCOA6, NOTCH2, PALM2AKAP2, PARP14, PDPK1, PHF3, PIK3AP1, PLAGL2, PLEKHA2, RAP1GAP2, RBM43, REL, RNF213, SCARF1, SETX, SMC1A, SMCR8, SRCAP, TRIM5, VDR, ZZEF1
